Paper: PMC9414743 (part 2 of 6)
Source: Rummagene, which extracts columns of genes from supplementary tables. Genes are given as human symbols even where the study used another organism, and not in the table's order.

Column: NIHMS1797327-supplement-6.xlsx-Integrated_topRank_ARPC_up-TF; NIHMS1797327-supplement-6.xlsx-Integrated_topRank_MSPC_up-TF; NIHMS1797327-supplement-6.xlsx-Integrated_topRank_NEPC_up-TF
Caption: the STAT1/2, ETS1, and NFKB1/2 cistromes dominate the transcriptional program of MSPC (Figure 2E; **Table S5**)
Genes (1609): ADNP, ADNP2, AEBP1, AEBP2, AHCTF1, AHDC1, AHR, AHRR, AIRE, AKAP8, AKAP8L, AKNA, ALX1, ALX3, ALX4, ANHX, ANKZF1, AR, ARGFX, ARHGAP35, ARID2, ARID3A, ARID3B, ARID3C, ARID5A, ARID5B, ARNT, ARNT2, ARX, ASCL1, ASCL2, ASCL3, ASCL4, ASCL5, ASH1L, ATF1, ATF2, ATF3, ATF4, ATF5, ATF6, ATF6B, ATF7, ATMIN, ATOH1, ATOH7, ATOH8, BACH1, BACH2, BARHL1, BARHL2, BARX1, BARX2, BATF, BATF2, BATF3, BAZ2A, BAZ2B, BBX, BCL11A, BCL11B, BCL6, BCL6B, BHLHA15, BHLHA9, BHLHE22, BHLHE23, BHLHE40, BHLHE41, BMAL1, BMAL2, BNC1, BNC2, BPTF, BRF2, BSX, CAMTA1, CAMTA2, CARF, CASZ1, CBLL2, CBX2, CC2D1A, CCDC17, CDC5L, CDX1, CDX2, CDX4, CEBPA, CEBPB, CEBPD, CEBPE, CEBPG, CEBPZ, CENPA, CENPB, CENPS, CENPT, CENPX, CGGBP1, CHAMP1, CHCHD3, CIC, CLOCK, CPEB1, CPXCR1, CREB1, CREB3, CREB3L1, CREB3L2, CREB3L3, CREB3L4, CREB5, CREBL2, CREBZF, CREM, CRX, CSRNP1, CSRNP2, CSRNP3, CTCF, CTCFL, CUX1, CUX2, CXXC1, CXXC4, CXXC5, DACH1, DACH2, DBP, DBX1, DBX2, DDIT3, DEAF1, DLX1, DLX2, DLX3, DLX4, DLX5, DLX6, DMBX1, DMRT1, DMRT2, DMRT3, DMRTA1, DMRTA2, DMRTB1, DMRTC2, DMTF1, DNMT1, DNTTIP1, DOT1L, DPF1, DPF3, DPRX, DR1, DRAP1, DRGX, DUX4, DUXA, DZIP1, E2F1, E2F2, E2F3, E2F4, E2F5, E2F6, E2F7, E2F8, E4F1, EBF1, EBF2, EBF3, EBF4, EEA1, EGR1, EGR2, EGR3, EGR4, EHF, ELF1, ELF2, ELF3, ELF4, ELF5, ELK1, ELK3, ELK4, EMX1, EMX2, EN1, EN2, EOMES, EPAS1, ERF, ERG, ESR1, ESR2, ESRRA, ESRRB, ESRRG, ESX1, ETS1, ETS2, ETV1, ETV2, ETV3, ETV3L, ETV4, ETV5, ETV6, ETV7, EVX1, EVX2, FAM170A, FBXL19, FERD3L, FEV, FEZF1, FEZF2, FIGLA, FIZ1, FLI1, FLYWCH1, FOS, FOSB, FOSL1, FOSL2, FOXA1, FOXA2, FOXA3, FOXB1, FOXB2, FOXC1, FOXC2, FOXD1, FOXD2, FOXD3, FOXD4, FOXD4L1, FOXD4L3, FOXD4L4, FOXD4L5, FOXD4L6, FOXE1, FOXE3, FOXF1, FOXF2, FOXG1, FOXH1, FOXI1, FOXI2, FOXI3, FOXJ1, FOXJ2, FOXJ3, FOXK1, FOXK2, FOXL1, FOXL2, FOXM1, FOXN1, FOXN2, FOXN3, FOXN4, FOXO1, FOXO3, FOXO4, FOXO6, FOXP1, FOXP2, FOXP3, FOXP4, FOXQ1, FOXR1, FOXR2, FOXS1, GABPA, GATA1, GATA2, GATA3, GATA4, GATA5, GATA6, GATAD2A, GATAD2B, GBX1, GBX2, GCM1, GCM2, GFI1, GFI1B, GLI1, GLI2, GLI3, GLI4, GLIS1, GLIS2, GLIS3, GLMP, GLYR1, GMEB1, GMEB2, GPBP1, GPBP1L1, GRHL1, GRHL2, GRHL3, GSC, GSC2, GSX1, GSX2, GTF2B, GTF2I, GTF2IRD1, GTF2IRD2, GTF2IRD2B, GTF3A, GZF1, HAND1, HAND2, HBP1, HDX, HELT, HES1, HES2, HES3, HES4, HES5, HES6, HES7, HESX1, HEY1, HEY2, HEYL, HHEX, HIC1, HIC2, HIF1A, HIF3A, HINFP, HIVEP1, HIVEP2, HIVEP3, HLF, HLX, HMBOX1, HMG20A, HMG20B, HMGA1, HMGA2, HMGN3, HMX1, HMX2, HMX3, HNF1A, HNF1B, HNF4A, HNF4G, HOMEZ, HOXA1, HOXA10, HOXA11, HOXA13, HOXA2, HOXA3, HOXA4, HOXA5, HOXA6, HOXA7, HOXA9, HOXB1, HOXB13, HOXB2, HOXB3, HOXB4, HOXB5, HOXB6, HOXB7, HOXB8, HOXB9, HOXC10, HOXC11, HOXC12, HOXC13, HOXC4, HOXC5, HOXC6, HOXC8, HOXC9, HOXD1, HOXD10, HOXD11, HOXD12, HOXD13, HOXD3, HOXD4, HOXD8, HOXD9, HSF1, HSF2, HSF4, HSF5, HSFX1, HSFX2, HSFY1, HSFY2, IKZF1, IKZF2, IKZF3, IKZF4, IKZF5, INSM1, INSM2, IRF1, IRF2, IRF3, IRF4, IRF5, IRF6, IRF7, IRF8, IRF9, IRX1, IRX2, IRX3, IRX4, IRX5, IRX6, ISL1, ISL2, ISX, JAZF1, JDP2, JRK, JRKL, JUN, JUNB, JUND, KAT7, KCMF1, KCNIP3, KDM2A, KDM2B, KDM5B, KIN, KLF1, KLF10, KLF11, KLF12, KLF13, KLF14, KLF15, KLF16, KLF17, KLF2, KLF3, KLF4, KLF5, KLF6, KLF7, KLF8, KLF9, KMT2A, KMT2B, L3MBTL1, L3MBTL3, L3MBTL4, LBX1, LBX2, LCOR, LCORL, LEF1, LEUTX, LHX1, LHX2, LHX3, LHX4, LHX5, LHX6, LHX8, LHX9, LIN28A, LIN28B, LIN54, LMX1A, LMX1B, LTF, LYL1, MAF, MAFA, MAFB, MAFF, MAFG, MAFK, MAX, MAZ, MBD1, MBD2, MBD3, MBD4, MBD6, MBNL2, MECOM, MECP2, MEF2A, MEF2B, MEF2C, MEF2D, MEIS1, MEIS2, MEIS3, MEOX1, MEOX2, MESP1, MESP2, MGA, MITF, MIXL1, MKX, MLX, MLXIP, MLXIPL, MNT, MNX1, MSANTD1, MSANTD3, MSANTD4, MSC, MSGN1, MSX1, MSX2, MTERF1, MTERF2, MTERF3, MTERF4, MTF1, MTF2, MXD1, MXD3, MXD4, MXI1, MYB, MYBL1, MYBL2, MYC, MYCL, MYCN, MYF5, MYF6, MYNN, MYOD1, MYOG, MYPOP, MYRF, MYRFL, MYSM1, MYT1, MYT1L, MZF1, NACC2, NAIF1, NANOG, NANOGNB, NANOGP8, NCOA1, NCOA2, NCOA3, NEUROD1, NEUROD2, NEUROD4, NEUROD6, NEUROG1, NEUROG2, NEUROG3, NFAT5, NFATC1, NFATC2, NFATC3, NFATC4, NFE2, NFE2L1, NFE2L2, NFE2L3, NFIA, NFIB, NFIC, NFIL3, NFIX, NFKB1, NFKB2, NFX1, NFXL1, NFYA, NFYB, NFYC, NHLH1, NHLH2, NKRF, NME2, NOBOX, NOTO, NPAS1, NPAS2, NPAS3, NPAS4, NR0B1, NR1D1, NR1D2, NR1H2, NR1H3, NR1H4, NR1I2, NR1I3, NR2C1, NR2C2, NR2E1, NR2E3, NR2F1, NR2F2, NR2F6, NR3C1, NR3C2, NR4A1, NR4A2, NR4A3, NR5A1, NR5A2, NR6A1, NRF1, NRL, OLIG1, OLIG2, OLIG3, ONECUT1, ONECUT2, ONECUT3, OSR1, OSR2, OTP, OTX1, OTX2, OVOL1, OVOL2, OVOL3, PA2G4, PATZ1, PAX1, PAX2, PAX3, PAX4, PAX5, PAX6, PAX7, PAX8, PAX9, PBX1, PBX2, PBX3, PBX4, PCGF2, PCGF6, PDX1, PEG3, PGR, PHF1, PHF20, PHF21A, PHOX2A, PHOX2B, PIN1, PITX1, PITX2, PITX3, PKNOX1, PKNOX2, PLAG1, PLAGL1, PLAGL2, PLSCR1, POGK, POU1F1, POU2AF1, POU2F1, POU2F2, POU2F3, POU3F1, POU3F2, POU3F3, POU3F4, POU4F1, POU4F2, POU4F3, POU5F1, POU5F1B, POU5F2, POU6F1, POU6F2, PPARA, PPARD, PPARG, PRDM1, PRDM10, PRDM12, PRDM13, PRDM14, PRDM15, PRDM16, PRDM2, PRDM4, PRDM5, PRDM6, PRDM8, PRDM9, PREB, PRMT3, PROP1, PROX1, PROX2, PRR12, PRRX1, PRRX2, PTF1A, PURA, PURB, PURG, RAG1, RARA, RARB, RARG, RAX, RAX2, RBAK, RBCK1, RBPJ, RBPJL, RBSN, REL, RELA, RELB, REPIN1, REST, REXO4, RFX1, RFX2, RFX3, RFX4, RFX5, RFX6, RFX7, RFX8, RHOXF1, RHOXF2, RHOXF2B, RLF, RORA, RORB, RORC, RREB1, RUNX1, RUNX2, RUNX3, RXRA, RXRB, RXRG, SAFB, SAFB2, SALL1, SALL2, SALL3, SALL4, SATB1, SATB2, SCAND3, SCMH1, SCML4, SCRT1, SCRT2, SCX, SEBOX, SETBP1, SETDB1, SETDB2, SGSM2, SHOX, SHOX2, SIM1, SIM2, SIX1, SIX2, SIX3, SIX4, SIX5, SIX6, SKI, SKIL, SKOR1, SKOR2, SLC2A4RG, SMAD1, SMAD3, SMAD4, SMAD5, SMAD9, SMYD3, SNAI1, SNAI2, SNAI3, SNAPC2, SNAPC4, SNAPC5, SOHLH1, SOHLH2, SON, SOX1, SOX10, SOX11, SOX12, SOX13, SOX14, SOX15, SOX17, SOX18, SOX2, SOX21, SOX3, SOX30, SOX4, SOX5, SOX6, SOX7, SOX8, SOX9, SP1, SP100, SP110, SP140, SP140L, SP2, SP3, SP4, SP5, SP6, SP7, SP8, SP9, SPDEF, SPEN, SPI1, SPIB, SPIC, SPZ1, SRCAP, SREBF1, SREBF2, SRF, SRY, ST18, STAT1, STAT2, STAT3, STAT4, STAT5A, STAT5B, STAT6, TAL1, TAL2, TBP, TBPL1, TBPL2, TBR1, TBX1, TBX10, TBX15, TBX18, TBX19, TBX2, TBX20, TBX21, TBX22, TBX3, TBX4, TBX5, TBX6, TBXT, TCF12, TCF15, TCF20, TCF21, TCF23, TCF24, TCF3, TCF4, TCF7, TCF7L1, TCF7L2, TCFL5, TEAD1, TEAD2, TEAD3, TEAD4, TEF, TERB1, TERF1, TERF2, TET1, TET2, TET3, TFAP2A, TFAP2B, TFAP2C, TFAP2D, TFAP2E, TFAP4, TFCP2, TFCP2L1, TFDP1, TFDP2, TFDP3, TFE3, TFEB, TFEC, TGIF1, TGIF2, TGIF2LX, TGIF2LY, THAP1, THAP10, THAP11, THAP12, THAP2, THAP3, THAP4, THAP5, THAP6, THAP7, THAP8, THAP9, THRA, THRB, THYN1, TIGD1, TIGD2, TIGD3, TIGD4, TIGD5, TIGD6, TIGD7, TLX1, TLX2, TLX3, TMF1, TOPORS, TP53, TP63, TP73, TPRX1, TRAFD1, TRERF1, TRPS1, TSC22D1, TSHZ1, TSHZ2, TSHZ3, TTF1, TWIST1, TWIST2, UBP1, UNCX, USF1, USF2, USF3, VAX1, VAX2, VDR, VENTX, VEZF1, VSX1, VSX2, WIZ, WT1, XBP1, XPA, YBX1, YBX2, YBX3, YY1, YY2, ZBED1, ZBED11, ZBED2, ZBED3, ZBED4, ZBED5, ZBED6, ZBTB1, ZBTB10, ZBTB11, ZBTB12, ZBTB14, ZBTB16, ZBTB17, ZBTB18, ZBTB2, ZBTB20, ZBTB21, ZBTB22, ZBTB24, ZBTB25, ZBTB26, ZBTB3, ZBTB32, ZBTB33, ZBTB34, ZBTB35, ZBTB37, ZBTB38, ZBTB39, ZBTB4, ZBTB40, ZBTB41, ZBTB42, ZBTB43, ZBTB44, ZBTB45, ZBTB46, ZBTB47, ZBTB48, ZBTB49, ZBTB5, ZBTB6, ZBTB7A, ZBTB7B, ZBTB7C, ZBTB8A, ZBTB8B, ZBTB9, ZC3H8, ZEB1, ZEB2, ZFAT, ZFHX2, ZFHX3, ZFHX4, ZFP1, ZFP14, ZFP2, ZFP28, ZFP3, ZFP30, ZFP37, ZFP41, ZFP42, ZFP57, ZFP62, ZFP64, ZFP69, ZFP69B, ZFP82, ZFP90, ZFP91, ZFP92, ZFPM1, ZFPM2, ZFX, ZFY, ZGLP1, ZGPAT, ZHX1, ZHX2, ZHX3, ZIC1, ZIC2, ZIC3, ZIC4, ZIC5, ZIK1, ZIM2, ZIM3, ZKSCAN1, ZKSCAN2, ZKSCAN3, ZKSCAN4, ZKSCAN5, ZKSCAN7, ZKSCAN8, ZMAT1, ZMAT4, ZNF10, ZNF100, ZNF101, ZNF107, ZNF112, ZNF114, ZNF117, ZNF12, ZNF121, ZNF124, ZNF132, ZNF133, ZNF134, ZNF135, ZNF136, ZNF138, ZNF14, ZNF140, ZNF141, ZNF142, ZNF143, ZNF146, ZNF148, ZNF154, ZNF155, ZNF157, ZNF16, ZNF160, ZNF165, ZNF169, ZNF17, ZNF174, ZNF175, ZNF177, ZNF18, ZNF180, ZNF181, ZNF182, ZNF184, ZNF189, ZNF19, ZNF195, ZNF197, ZNF2, ZNF20, ZNF200, ZNF202, ZNF205, ZNF207, ZNF208, ZNF211, ZNF212, ZNF213, ZNF214, ZNF215, ZNF217, ZNF219, ZNF22, ZNF221, ZNF222, ZNF223, ZNF224, ZNF225, ZNF226, ZNF227, ZNF229, ZNF23, ZNF230, ZNF232, ZNF233, ZNF234, ZNF235, ZNF236, ZNF239, ZNF24, ZNF248, ZNF25, ZNF250, ZNF251, ZNF253, ZNF254, ZNF256, ZNF257, ZNF26, ZNF260, ZNF263, ZNF264, ZNF266, ZNF267, ZNF268, ZNF273, ZNF274, ZNF275, ZNF276, ZNF277, ZNF28, ZNF280A, ZNF280B, ZNF280C, ZNF280D, ZNF281, ZNF282, ZNF283, ZNF284, ZNF285, ZNF286A, ZNF287, ZNF292, ZNF296, ZNF3, ZNF30, ZNF300, ZNF302, ZNF304, ZNF311, ZNF316, ZNF317, ZNF318, ZNF319, ZNF32, ZNF320, ZNF322, ZNF324, ZNF324B, ZNF326, ZNF329, ZNF331, ZNF333, ZNF334, ZNF335, ZNF337, ZNF33A, ZNF33B, ZNF34, ZNF341, ZNF343, ZNF345, ZNF346, ZNF347, ZNF35, ZNF350, ZNF354A, ZNF354B, ZNF354C, ZNF358, ZNF362, ZNF365, ZNF366, ZNF367, ZNF37A, ZNF382, ZNF383, ZNF384, ZNF385A, ZNF385B, ZNF385C, ZNF385D, ZNF391, ZNF394, ZNF395, ZNF396, ZNF397, ZNF398, ZNF404, ZNF407, ZNF408, ZNF41, ZNF410, ZNF414, ZNF415, ZNF416, ZNF417, ZNF418, ZNF419, ZNF420, ZNF423, ZNF425, ZNF426, ZNF428, ZNF429, ZNF43, ZNF430, ZNF431, ZNF432, ZNF433, ZNF436, ZNF438, ZNF439, ZNF44, ZNF440, ZNF441, ZNF442, ZNF443, ZNF444, ZNF445, ZNF446, ZNF449, ZNF45, ZNF451, ZNF454, ZNF460, ZNF461, ZNF462, ZNF467, ZNF468, ZNF469, ZNF470, ZNF471, ZNF473, ZNF474, ZNF479, ZNF48, ZNF480, ZNF483, ZNF484, ZNF485, ZNF486, ZNF487, ZNF488, ZNF490, ZNF491, ZNF492, ZNF493, ZNF496, ZNF497, ZNF500, ZNF501, ZNF502, ZNF503, ZNF506, ZNF507, ZNF510, ZNF511, ZNF512, ZNF512B, ZNF513, ZNF514, ZNF516, ZNF517, ZNF518A, ZNF518B, ZNF519, ZNF521, ZNF524, ZNF525, ZNF526, ZNF527, ZNF528, ZNF529, ZNF530, ZNF532, ZNF534, ZNF536, ZNF540, ZNF541, ZNF543, ZNF544, ZNF546, ZNF547, ZNF548, ZNF549, ZNF550, ZNF551, ZNF552, ZNF554, ZNF555, ZNF556, ZNF557, ZNF558, ZNF559, ZNF560, ZNF561, ZNF562, ZNF563, ZNF564, ZNF565, ZNF566, ZNF567, ZNF568, ZNF569, ZNF57, ZNF570, ZNF571, ZNF572, ZNF573, ZNF574, ZNF575, ZNF576, ZNF577, ZNF578, ZNF579, ZNF580, ZNF581, ZNF582, ZNF583, ZNF584, ZNF585A, ZNF585B, ZNF586, ZNF587, ZNF587B, ZNF589, ZNF592, ZNF594, ZNF595, ZNF596, ZNF597, ZNF598, ZNF599, ZNF600, ZNF605, ZNF606, ZNF607, ZNF608, ZNF609, ZNF610, ZNF611, ZNF613, ZNF614, ZNF615, ZNF616, ZNF618, ZNF619, ZNF620, ZNF621, ZNF623, ZNF624, ZNF625, ZNF626, ZNF627, ZNF628, ZNF629, ZNF630, ZNF639, ZNF641, ZNF644, ZNF646, ZNF648, ZNF649, ZNF652, ZNF653, ZNF654, ZNF655, ZNF658, ZNF66, ZNF660, ZNF662, ZNF664, ZNF665, ZNF667, ZNF668, ZNF669, ZNF670, ZNF671, ZNF672, ZNF674, ZNF675, ZNF676, ZNF677, ZNF678, ZNF679, ZNF680, ZNF681, ZNF682, ZNF683, ZNF684, ZNF687, ZNF688, ZNF689, ZNF69, ZNF691, ZNF692, ZNF695, ZNF696, ZNF697, ZNF699, ZNF7, ZNF70, ZNF700, ZNF701, ZNF703, ZNF704, ZNF705A, ZNF705B, ZNF705D, ZNF705G, ZNF706, ZNF707, ZNF708, ZNF709, ZNF71, ZNF710, ZNF711, ZNF713, ZNF714, ZNF716, ZNF717, ZNF718, ZNF721, ZNF724, ZNF726, ZNF727, ZNF728, ZNF729, ZNF730, ZNF732, ZNF735, ZNF736, ZNF737, ZNF74, ZNF740, ZNF746, ZNF747, ZNF749, ZNF750, ZNF75A, ZNF75D, ZNF76, ZNF761, ZNF763, ZNF764, ZNF765, ZNF766, ZNF768, ZNF77, ZNF770, ZNF771, ZNF772, ZNF773, ZNF774, ZNF775, ZNF776, ZNF777, ZNF778, ZNF780A, ZNF780B, ZNF782, ZNF783, ZNF784, ZNF785, ZNF786, ZNF787, ZNF789, ZNF79, ZNF790, ZNF791, ZNF792, ZNF793, ZNF799, ZNF8, ZNF80, ZNF800, ZNF804A, ZNF804B, ZNF805, ZNF808, ZNF81, ZNF813, ZNF814, ZNF816, ZNF821, ZNF823, ZNF827, ZNF829, ZNF83, ZNF830, ZNF831, ZNF835, ZNF836, ZNF837, ZNF84, ZNF841, ZNF843, ZNF844, ZNF845, ZNF846, ZNF85, ZNF850, ZNF852, ZNF853, ZNF860, ZNF865, ZNF875, ZNF878, ZNF879, ZNF880, ZNF883, ZNF888, ZNF891, ZNF90, ZNF91, ZNF92, ZNF93, ZNF98, ZNF99, ZSCAN1, ZSCAN10, ZSCAN12, ZSCAN16, ZSCAN18, ZSCAN2, ZSCAN20, ZSCAN21, ZSCAN22, ZSCAN23, ZSCAN25, ZSCAN26, ZSCAN29, ZSCAN30, ZSCAN31, ZSCAN32, ZSCAN4, ZSCAN5A, ZSCAN5B, ZSCAN5C, ZSCAN9, ZUP1, ZXDA, ZXDB, ZXDC, ZZZ3
